Paper: PMC13656453
Source: Rummagene, which extracts columns of genes from supplementary tables. Genes are given as human symbols even where the study used another organism, and not in the table's order.

Column: 12943_2026_2733_MOESM1_ESM.xlsx-Supplementary_Table_19-Untargeted_proteomic_DAPs_between_pCR_and_non-pCR_patients_at_T0_and_T4_timepoints_in_the_discovery_cohort
Genes (111): ABHD14B ABI3BP ACE ACP1 ADAMDEC1 AHNAK AKAP13 ALPL ANGPTL3 ANXA7 APCS APMAP ARHGDIB ARHGEF7 ASL B4GALT1 CANX CCL5 CCT5 CD34 CD36 CD46 CD47 CDH2 CHAD CILP2 COL6A1 COL6A2 COL6A3 CPM CPQ CST3 CST6 CTSG CTTN CUTA DAG1 DEFA1 DMTN DSC2 EXT2 EZR F7 FABP1 FAM3C FBLN2 FCGR3A FCGR3B FGFR1 GIT1 GNPTG GP5 GPT GSR H3-3B HLA-A IL1RAP IL6ST ISLR ITIH4 KRT17 KRT80 LAMP2 LCN2 LGALS3 LGALS7B LRP1 LTBP1 LTF MMP9 MST1 NAGA NOTCH1 NPC2 NPM1 ORM1 PDIA3 PF4 PKP1 PLEC PM20D1 PPBP PPIA PRCP PRDX2 PSMA3 PTK7 PTPRF PTPRG PTPRS RPS20 RSU1 SDR9C7 SELPLG SERPINE1 SERPINF2 SFTPA1 SHH SPP2 SRGN STOM STXBP5 TANGO2 THBS1 TIMP1 UMOD USP15 VCL VCP ZNF511-PRAP1 ZYX

Column: 12943_2026_2733_MOESM1_ESM.xlsx-Supplementary_Table_20-Olink_Target_96_immuno-oncology_proteomics_panel; 12943_2026_2733_MOESM1_ESM.xlsx-Supplementary_Table_21-Olink_Target_96_immuno-oncology_DAPs_between_pCR_and_non-pCR_patients_at_T0_timepoint_in_the_discovery_cohort; 12943_2026_2733_MOESM1_ESM.xlsx-Supplementary_Table_22-Olink_Target_96_immuno-oncology_DAPs_between_pCR_and_non-pCR_patients_at_T0_timepoint_in_the_discovery_cohort
Genes (82): ADA ADGRG1 ANGPT1 ANGPT2 ARG1 CA9 CCL13 CCL17 CCL19 CCL2 CCL20 CCL23 CCL3 CCL4 CCL7 CCL8 CD244 CD27 CD274 CD28 CD4 CD40 CD40LG CD5 CD70 CD83 CD8A CRTAM CSF1 CX3CL1 CXCL1 CXCL10 CXCL11 CXCL12 CXCL13 CXCL5 CXCL8 CXCL9 DCN EGF FASLG FGF2 GZMA GZMB GZMH HGF HMOX1 ICOSLG IFNG IL10 IL12RB1 IL13 IL15 IL18 IL2 IL33 IL4 IL5 IL6 IL7 KIR3DL1 KLRD1 LAG3 LAMP3 MMP12 MMP7 NCR1 NOS3 PDCD1 PDCD1LG2 PGF PTN TEK TNF TNFRSF12A TNFRSF21 TNFRSF4 TNFRSF9 TNFSF10 TNFSF12 TNFSF14 VEGFA
